Paper: PMC2967489
Source: Rummagene, which extracts columns of genes from supplementary tables. Genes are given as human symbols even where the study used another organism, and not in the table's order.

Column: NIHMS232420-supplement-5.xls-total-Unnamed_1
Caption: of proteins21. In total, 134 triplets were found covering 195 core MAPK Y2H interactions (**Supplementary Table 5**)
Genes (47): MEF2C KIF5B ZDHHC17 POGZ SPTAN1 WAS SH3BP4 PIAS3 GOLGB1 EGR1 COPS5 RNF111 HSP90AB1 APC GRB2 GLUL SREBF2 PLEKHA5 COG5 YWHAE MGA JUN KHDRBS1 WNK2 MYH9 CREB1 ZNF451 UBE2I HIPK3 SP1 NFYA YWHAZ CTNNA1 PTK2 WNK1 MAPK14 HIPK1 MACF1 HSP90AA1 CREBBP BAD PRKAR1A EP300 FHOD1 ATF7IP SP100 GAB1

Column: NIHMS232420-supplement-5.xls-total-Unnamed_3
Caption: of proteins21. In total, 134 triplets were found covering 195 core MAPK Y2H interactions (**Supplementary Table 5**)
Genes (50): STAT1 KMT2C SREBF2 CASP8AP2 MAX MEF2D CDC42 NUP214 PIAS1 YWHAZ KIAA0232 WNK1 PTK2 PAK1 SETDB1 YWHAG ARHGAP32 SPTAN1 NFYC SOS2 HNRNPK SPTBN1 JUN MAPK6 PIK3R1 RANBP2 YWHAE UBE2I MAP3K5 HGS HDAC9 RAPGEF2 MEF2C KRT8 ERBIN WASL GRB2 MAP3K3 APC CREB1 NUP153 CBL ZMYM2 HDAC4 TPR PIAS2 ATF7IP HSPA5 KRT14 SRC

Column: NIHMS232420-supplement-5.xls-total-Unnamed_5
Caption: of proteins21. In total, 134 triplets were found covering 195 core MAPK Y2H interactions (**Supplementary Table 5**)
Genes (72): LCP2 MAPK9 SP1 RANBP2 CBX3 BTK ZMYM2 DST NUP98 PIAS1 TCERG1 CASP8AP2 GLUL TPR YWHAB CLTC KIF5A RAPGEF1 UBE2I GRB2 PIAS2 MYH10 SREBF2 ARAF YWHAE ARHGAP32 NFYC NUCLEOLIN TNFAIP3 KRT5 PIAS3 ATF7IP KRT18 SS18 MSL2 PLEC SHANK1 EP300 TAF1 YWHAQ MEF2C WASL FAM13B WIPF1 STAT1 PIK3R2 YWHAZ PRKAR1B NFYA CREB1 IRAG2 JUP CGNL1 HIPK2 DES VAV3 MAPK14 KHDRBS1 PIK3R1 HSPA5 CHAF1A ACTN1 YWHAG ZNF839 COG4 WNK1 ITPRID2 WWTR1 NFYB YWHAH HIVEP2 HDAC9

Column: NIHMS232420-supplement-2.xls-SupplTableS1-Table_S1
Caption: a total of 2,269 unique interactions among 1,468 proteins (termed the MAPK Y2H network) (**Supplementary Table 1**)
Genes (105): PAK2 GLUL MEF2D RPS6KA1 MAP2K4 MAPK10 CREB1 RIPK1 MAP2K5 MAPKAPK5 DAXX MEF2B ITGB2 MAP4K5 MEF2A RELA PACSIN1 GRB2 PLEKHA5 ARHGEF4 TOLLIP SREBF2 MAP3K12 SOS2 MAP3K11 MAPK7 TRAF2 MAPK11 RAP1A IKBKB FOS PRKCB MKNK1 S100A9 MEF2C MAP2K2 MAP3K3 ARAF PAK1 GAPDH MAPK6 MAP4K3 CTNNA1 YWHAG BRAF MYC SOS1 MAX IRAK1 MKNK2 PLCB1 MAPK9 CBX3 MAPK13 SRC RAC1 RAF1 MAP3K6 PRKCD PLCG1 RANBP2 HRAS MAP3K2 MAP4K4 MAP3K7 WNK1 ATF2 MAP3K10 TGFBR1 PYGO1 SP1 MAPK3 MAPK8 MAPK1 MAP3K5 TRAF6 RPS6KA3 PRKCG MAP3K4 PRKCH STAT1 PRKCZ PRKCQ ELK1 JUN NFYC MAP2K7 PTK2 PRKCI CDC42 TGFB1 PRKCE UBE2I NFKB1 RPS6KA2 MAPK14 SHC1 YWHAZ RAPGEF2 PRKACA YWHAE APC MAP2K1 NFKBIA CHUK

Column: NIHMS232420-supplement-2.xls-SupplTableS1-Unnamed_3
Caption: a total of 2,269 unique interactions among 1,468 proteins (termed the MAPK Y2H network) (**Supplementary Table 1**)
Genes (1190): HNRNPA1 GCN1 ATXN2 STK39 MCM3AP CDC42EP4 EIF3C SOS1 GOLGA2 MACROH2A1 TNNT3 UBQLN1 ETS2 JUNB HDGFL3 AEBP1 GNL2 DUSP1 ITPRID2 TXNDC11 MID2 SP3 USP34 SCNN1B RPL18A LAMB1 SLC27A2 PAK4 MAP3K10 JADE2 PAK1 PAK5 KPNA5 HERC2 ZNF536 TJP1 UBAP2L TOMM70 SH3BP4 HGS SMC2 MT-ATP8 SMARCA5 KDM2A RAD52 STMN4 PPP2R3A MYO9A TCERG1 SOX9 KALRN NFYB GRIN1 DLG5 DMAC1 MBD5 BAZ2B ZBTB40 MMRN2 BEX4 LNX1 MYH14 YTHDC1 WDR44 TPM1 LONP1 TOLLIP FHL3 NUP214 CLU CNP OSR1 NELL2 CDC42BPA ZHX1 GDI1 FMNL2 NDST2 BAG3 NAPA MYH15 MBIP PPP3CA DDX1 SSH1 FKBP3 EMC7 NUP98 AP2A1 MAGI2 CDC42SE1 SH3KBP1 TRAF6 RTN4IP1 ZSWIM1 CGNL1 CCP110 ZNF521 ARPP19 SUPT6H RPL23 TXNL1 TMX1 TNNT2 PINX1 MAPKAPK5 SPAG16 BAIAP2 TAF1 APBB1 MACF1 JUP NUCB2 NDEL1 NPAS2 RPL9 TDG FSCN1 ESRRA LGALS3 TRIO RPLP2 MED4 EGR1 RIPOR2 CPE PABPN1 ALDH3A2 SH3RF1 MYO5C ASAP1 SLMAP ZRANB2 PRC1 SELENOP TOM1L1 TAOK1 PIAS1 PPP1R9B ZFHX3 EEF2 AMBP ZBTB11 BRD2 NIPBL THAP4 APOL2 CTR9 SMC3 ACO2 CEBPB AZGP1 ANKRD17 ATP6V1E1 EXTL3 CREBBP MOB3A GJA1 RPS24 TERF1 IPO5 PIK3R1 ALDH6A1 CITED2 FYCO1 MVP CALR INTS6L HSPA5 PNLIP CDC42BPB HSPH1 NSD2 OSTF1 ANK3 SPTB MMRN1 MUC2 COG5 TTC13 MRC1 PCBP2 IGBP1 ST13 LATS1 MT-CO1 ZNF83 TRAF2 DDX23 RPL14 ZNF451 ACOT13 SUZ12 SPTBN2 EPB41L3 RPS13 ANKRD12 APOE CLIP2 ARHGEF7 NEB GLUL MYC MED12 FLNB SCAF11 ZSCAN9 GOLGB1 EPB41L2 ZMIZ1 MID1 DCAF6 CRYAB RBBP6 ETNPPL SFPQ EPAS1 USF2 MPHOSPH9 DNTTIP2 KRT20 DKK3 LUC7L2 RTRAF PYGB C1QBP KRT8 ARHGEF1 APOL6 NEO1 CASQ1 ITSN1 LARS1 GTF3A PSIP1 TBC1D3 MDM4 ATXN2L FHOD1 PCBP1 NAA10 EEF1A1 COPA HDAC9 RIF1 ZNF564 SNRPB2 PTMA SPEN RBFOX2 DAB2 NCKAP5 UBC TOPORS PAF1 FLII TNNT1 TNS1 SSRP1 RPL11 RAP1GDS1 ZC3H7A NUP42 USF3 BSCL2 WFS1 FTL PICK1 HIPK2 ARHGAP32 IQGAP1 ZNF639 KDM1A FZD7 KLK3 GRIK5 BHLHE41 RGL2 SOS2 TSC22D1 ZYX STAM DIAPH2 PITRM1 TBC1D17 NACA BAD CRIM1 ING5 IFT140 ZNF600 MEF2D MT-ND5 KPNA3 CDKN1B DUSP16 GSPT1 LUC7L3 NCOR1 PAX6 FBXO30 NEFM MCF2L PIAS3 ZCCHC7 CIC LMO4 STAMBP DOCK1 TPM3 SLC4A4 ATP13A2 HIVEP2 NUCB1 NKTR RPL15 TRIM37 SHANK3 H2BC21 ITPR1 ELF2 PACSIN1 EXOSC9 PPFIA4 RXRA AFF2 BTK TNFAIP3 SORBS1 GOLIM4 PSMA1 RALGDS GAREM1 KIF1B HAUS1 DDAH1 ZDHHC17 TMCC2 DCTN1 ARHGEF4 KIF26A CCT2 ZNF473 KIF5B EMSY HSPBP1 SHROOM3 ZFP37 LARP6 CEP350 ATRX SETDB1 CIP2A RDH11 SRSF11 THRAP3 ZNF43 PDIA4 CRKL DNM3 SMARCA2 GAR1 KPNA4 PPP1R13B CTNNA1 LAMB2 CCT7 RBM4B ITSN2 PROM1 TBX3 ABI3BP CSDE1 YME1L1 RNF4 UBA52 ASB7 AP3B1 RTN3 PCM1 NAALADL2 CLDN3 ARFGEF2 VAV1 ANAPC5 MPDZ FUS CDK5RAP2 NEFL MFGE8 MTREX HSPG2 RPS23 MUC4 RNF111 RNF20 ADRM1 GAPDH SPAG9 HSPA8 ACBD3 YWHAQ TRIM41 TRIM9 RIBC1 SYNPO CAVIN1 GTF2IRD1 DLGAP1 NFYA SPPL2B HDAC4 PYGO1 ACTG1 ATXN1 LTF VPS9D1 EPS8 STRN WNK2 TSPYL1 PTPN3 CPAP GPS2 SYNE1 ARRB2 NUMBL FMN1 IP6K1 PDE1A SEC13 QDPR CDC42EP2 STUB1 CCAR2 PIK3R2 SRSF10 SPTAN1 CHD8 SNX5 MUC5B CLCA1 EVPL ACIN1 MTUS2 ABLIM2 SUPT5H SEMA6A APLP2 LCP2 ALB DCTN2 FRMD4B S100A4 TUBB3 APC YWHAZ SYT14 RB1 CDC42EP3 CUX1 PAK2 RABEP1 CNN1 DUSP12 LCP1 ATP5PO HSPD1 VPS35 SH3BP1 SP1 SYNJ1 TSC1 TPD52L2 RPS29 RASAL1 GRIPAP1 CBL GFER ADAM15 TLK1 STX4 ZNHIT1 PLEC NUCLEOLIN ZNF277 PKN1 BTBD2 ARHGEF2 KMT2C RPS11 ARHGEF11 PDCD6IP DDX3Y DNAJC7 ZHX2 CTNND2 HCN2 TNRC6C SPARCL1 PKM ACAT1 EFEMP1 HELZ PLEKHA5 CABIN1 RPL8 EXOC4 ZDHHC3 RPL7A ADAM9 ARL2BP PPP1R7 SPTBN1 MKLN1 USP54 ATF7IP PPP4R3A EIF4E2 USP48 DST HIPK1 SNRNP200 STK32C PTGES3 SF3B1 MOB4 EEA1 SORBS2 EHD2 CPSF3 RGL1 FLRT2 HNRNPM EIF4G1 PUM2 MYO6 RPL19 AFF1 PXDN AFF3 TRIP11 MAP4K3 RDX SREK1 HSP90AB1 HIVEP3 MBTPS2 PIAS2 ZNF142 DR1 PTPN23 CYTH2 BHLHE40 RBM38 CD163 KIDINS220 FLNA MAP4K5 USP9X MAP1A CCDC6 RPL22 SYNPO2 EIF4G3 SUN1 DYRK1B MAPK8IP1 MARK4 SRRM1 ANXA7 ACAT2 CLTC FOS DNAJC14 RPL28 ERCC6L2 LETM1 CLASP1 BLOC1S6 RPS28 SETX MYNN RPL12 RPL26 TSLIG1 ARID2 BMPR1A LILRB3 PSMD1 CHAF1A DUSP10 KMT2A PTPN14 PKP3 RPL27A PRDM2 RLF ARHGAP21 MINK1 SIAH1 ARFGEF1 ADGRL1 CBX3 DDX27 ZNF839 RRBP1 MSI2 MYCBP2 ABLIM1 SCAMP3 PACSIN2 WAS RPL31 AP2B1 PAN2 CLTCL1 PBRM1 PLCB3 MATR3 FAT2 CAPRIN1 PLCB1 KLC1 CHD6 MT-CO2 ACTA2 TOM1 LALBA HERPUD1 COG4 KRT5 PCGF5 PTBP3 GRIP2 SVIL C5orf15 NCK1 ATF4 POM121 SEC31A PAK3 HDAC5 PAK6 GFAP MRPL4 MCL1 ACTG2 ABHD17A NFKBIE EIF2B2 TGFBI SLC9A1 GTF2A1 MOAP1 KRT18 PDAP1 GPD2 LDB2 AP3D1 HCK MIDN FBXO9 TCF20 CRAT SEC62 GTF2F2 SNW1 MED19 MT-ND4 ZNF33A WWC1 TRIM21 YWHAH DLST MOB3B DAG1 GOLGA4 LENG8 ZNF488 S100A8 ASCC2 GKAP1 FN1 DSP YWHAE TCF7L2 NOTCH1 PTBP1 CDH10 HIVEP1 GTF3C3 UQCRB RAB11FIP4 KRT13 MT-ND2 PABPC1 TOP1 KIF3A CHD4 NAV3 CLCN4 ITGA5 TPR VCPIP1 SF3B4 ZBTB18 ACTN2 WASL CCDC136 NCKIPSD SQLE TRIOBP CANX PRKCE PIN1 KPNA6 DYNC1H1 PPL ZNF823 OFD1 CRTC1 MECOM ATMIN OBI1 CHD1L AFDN PREX1 NPM1 ACAA1 HSPA4L ZMYM4 KRT19 RAF1 CYP20A1 NEDD4L ODAD2 SH2D4A RPH3A KTN1 MAML3 RAD54L2 VAPA CIRBP MOG HAX1 SNX13 RNF216 RPS25 NFKB1 GTF2I MAP4 FKBP8 UNC13A LAMA4 DBNDD2 ARRB1 RALBP1 CTRB1 ARHGEF9 MTX2 STAB1 SP100 PSMD4 UBA1 TOGARAM1 UBE2I BSG PTK2 SREBF2 KHSRP FTH1 RPS4X KHDRBS1 VGF MSL2 EIF3E RMDN1 MLH3 OPA1 NSF ARPC2 ZMYM2 EPS15L1 NSD3 SLC12A2 ATXN10 UTP3 KCNMA1 ZEB2 MAPK7 OSBPL9 IFT54 TPT1 RNF2 HNRNPK POU2F1 COL6A3 ATP2B2 RPS27 RTN4 C1R PPP2R5B MUC1 CABYR EIF1AX BAZ2A CLOCK SGIP1 TRPS1 MKNK1 PPP1R10 HNRNPR ZFP91 TLN2 PTN TAF15 BAG6 MRPL30 GAB1 IRAG2 ITPR2 SMG7 HSP90AA1 ZNF385D MAFG TPM4 TMF1 RGPD8 AGAP3 RASSF5 SHANK2 SRGAP2 TRIM14 MADD ZNF106 IMMT PIK3C2B PPM1G VIM NUMA1 BRD3 PEG3 SNRNP40 SNRPA1 ARL6IP5 RRP12 BCR GAS7 MYO18A RPS6KA5 GPC1 SF3A3 TNRC6A RORB OGT USP25 STXBP3 ACAA2 ZNF18 WWTR1 RPS15A CPB1 DDX17 EIF4G2 WNK1 SMTN SH3D19 PFDN5 P4HB MYO10 WBP11 KIAA0232 EIF5 SRP72 DLG4 TOM1L2 RSF1 SLC44A1 RYR2 TTC1 SAFB2 USP53 BDP1 ZFYVE9 PIGR DNAJB6 PHF3 NAV1 CAP2 CAPZB CBLB TF TLN1 ZNF440 ZNF175 PRKDC N4BP2 NHERF1 MT-ND6 HNRNPF ARHGAP31 ELF1 S100A9 DDX3X ARHGEF6 MAD1L1 BCL2L1 CERS2 TTC19 NUP62 PDIA3 SLX4 TRIP6 SLC41A3 ACTN1 PPP5C RPS3A SPTBN5 MRPS2 LMNA CALCOCO2 SPARC CASP8AP2 CEMIP2 NFE2L2 PHACTR1 NUB1 AKAP9 OS9 LUM ARHGEF3 SERTAD1 CABLES1 MAZ ZCCHC8 NASP KIF15 CDC42 HDLBP APP ERCC5 TOX4 SLC1A2 ATP1A1 ZMYM5 GAP43 OCIAD1 YWHAG LRPAP1 CSN2 NFIX RBM15 LRSAM1 AGFG1 RBM25 FBN1 PSMD9 PRSS1 TIMM44 PLXNA2 COPS5 NUP54 PRKAR1B ZFR RPS6 CDK11B TRIM28 SYNJ2 LARP4B TUBGCP6 ECI2 SYNE2 CSE1L RANBP2 DES SPOCK1 EIF3A MRPS35 SEC23IP CAMKK2 RANBP9 NCF1 PLCB4 CASKIN2 HDAC7 LSP1 GIT2 MKNK2 PHF1 RPL23A CACNA1G UBQLN2 ABL2 ATP5F1B ZFYVE16 AMY2A SHANK1 INA KIF5A CCT3 GOLGA1 MYH11 TPM2 SDF4 CLTA KRT23 ODF2 RPL5 ZSWIM6 LAMB3 BICD1 HPS4 GABRD ABCF1 KRT4 LMO7 HAP1 CIT AP1B1 TTC3 TRIM56 ZNF423 BLTP2 ZNF141 RBM8A ZGPAT SCG3 ERMN LAMA5 PARD6G KRT17 EMC2 GOLGA3 RAPGEF1 NFKBIL1 LAMA3 PKP2 CHL1 ASAP2 MYH10 RPL4 AKAP1 SENP3 ITGB4 SNAP23 ZNF418 CABP1 KATNBL1 MYRIP CAST RAB18 MT2A UTRN SF3B2 MGA AGRN COL4A2 PSAP PALMD FLOT1 STAT6 NUCKS1 PCGF3 LUC7L GRN GATAD2B MAPK11 UACA SAFB FOSB GPSM2 TNK2 HECW1 EPN1 VAV3 ZNF587 PCYT1A FLNC POGZ NR1H2 ACTN4 ARHGAP17 PIP4K2B TMEFF1 SRRM2 DGKD VWF ZFP36L1 KRT14 EP300 G3BP2 NUP153 XRN2 CDC42EP1 SS18 TDRD6 AFG3L2 NAV2 TCN2 CKB PKD1L2 CSN1S1 HNRNPDL EZR LDHB BAG1 ERC1 KIF5C ATF6 KRIT1 YWHAB LRRC37A EEF1D MTPN MYH9 ABL1 CHD2 MEF2C DNAJB1 MARF1 NOTCH3 PLS3 HIPK3 RTKN2 FERMT2 MAP1B ALAS2 PARP10 RBM17 NFYC HLA-C NOMO2 DNMT1 ERBIN REPS1 ZNF91 BCL9 RAB1B BFSP1 NAP1L5 FAM13B PCNT POLE3 LMNB2 ARHGDIA CD9 DMD CTNNB1 ROBO1 NR3C2 ARHGAP33 TAX1BP1 CCDC14 VRK2 NUP58 CLIP3 MAPK8IP3 PKP4 CADM3 WIPF2 NBR1 EXOC7 KRT15 PRKAR1A NLGN2 TFE3 PTPN13 FAM50A NCOA1 ZNF462 PARD6B FAU WIPF1 MIDEAS EPN2 PRRC2A MYH7 HNRNPA2B1 DDX11 MAP2 HIP1 NCOA4 AKAP13 NEFH SNRNP27 MAN2A2 TLE5 TTN PHC1

Column: NIHMS232420-supplement-3.xls-duh2-Table_S2
Caption: “Core MAPK Network” of 641 high-confidence interactions (including 47 interactions selected by both criteria) (**Supplementary Table 2**)
Genes (67): CDC42 GRB2 TGFB1 MEF2D MKNK2 MYC HRAS MAP3K11 FOS MAPK7 MKNK1 RELA PRKCE PLCB1 PLEKHA5 CBX3 MAP3K5 MAP3K2 UBE2I GLUL APC CREB1 DAXX MAP4K3 SREBF2 ARAF JUN MAP2K1 RAPGEF2 MAP4K4 SRC WNK1 MEF2C RANBP2 MAP3K3 PACSIN1 MAP3K4 MAPK10 PYGO1 TOLLIP YWHAG PRKCZ RAC1 MAPK1 NFYC RIPK1 MAPK14 PRKCH ARHGEF4 PAK2 MAPK6 MAP3K7 YWHAE MAPK9 MAP2K5 MAP3K10 PAK1 S100A9 MAX MAP4K5 STAT1 YWHAZ CTNNA1 PRKACA SOS1 BRAF MAP2K2

Column: NIHMS232420-supplement-3.xls-duh2-Unnamed_2
Caption: “Core MAPK Network” of 641 high-confidence interactions (including 47 interactions selected by both criteria) (**Supplementary Table 2**)
Genes (380): ZHX1 IRAG2 CBLB MSI2 DDX27 CDC42EP2 NEB HSPA5 NUCLEOLIN RPS6KA5 HCK MACF1 ITPRID2 WNK2 SPTAN1 COG4 MAPKAPK5 RIPOR2 ARHGAP32 TBX3 EXTL3 HPS4 EPB41L2 EGR1 SYNPO2 HNRNPM KRT19 ITGB4 TOM1L1 LATS1 MADD EVPL NCKAP5 DOCK1 USF2 TCF20 PIAS1 SYNPO ATF4 RIF1 PACSIN2 MTPN JUP GAB1 SF3B1 LAMA4 S100A8 ZNF823 ARHGEF9 ASAP2 ACTN1 YWHAB OS9 PTK2 CSN1S1 TCERG1 CAP2 ABI3BP SH3D19 CLIP2 RPL23 AP2B1 PIK3R2 MEF2D UBE2I NFYA BHLHE40 ROBO1 ADGRL1 EIF3A TRIM21 KPNA4 SLC9A1 ZNF440 PAK1 TNS1 RBFOX2 HIPK1 EPAS1 PRKCE SPTBN1 TSC22D1 HGS DLGAP1 MT-ND4 HIPK3 JADE2 DR1 RTKN2 ZNF418 CCT3 GOLGB1 TNRC6A CCDC14 H2BC21 ASAP1 MT-CO2 ARHGEF7 SEC31A NUP58 NAP1L5 FMNL2 MPHOSPH9 ARRB1 ARRB2 ZNF83 MGA CEP350 DMD SETX ZMYM2 ABLIM1 PAK6 ERBIN NEDD4L EPB41L3 WNK1 WASL YWHAG WDR44 ZNF106 MKNK1 ITSN1 CTNNA1 SH3BP4 MIDEAS KRT20 MUC1 HDAC9 LENG8 MT-ND5 CUX1 SS18 ARHGEF1 PAK2 LAMB2 SOS2 KIAA0232 RNF111 LCP2 TRIM28 SETDB1 DST SLC1A2 CREBBP HIVEP2 NUP214 ZC3H7A CYTH2 KRT14 PPP4R3A SLC4A4 MSL2 CDC42EP4 ST13 KMT2C PIK3R1 USF3 MYO18A DNAJC7 PIAS3 FLNA KRT23 ZGPAT VAV3 CASP8AP2 PRKAR1B MAP4K3 TPR CHD8 KRT18 RPL7A MAPK7 HERC2 CRTC1 APLP2 TTC1 CDC42BPB WIPF1 NKTR MAP4K5 MYC WIPF2 DSP MAP1A KIF5B SREBF2 AGFG1 RPS27 KRT5 ZYX SFPQ CIC INTS6L ZNF451 HSP90AB1 MOB3B LMO4 ATF6 ABLIM2 ARL2BP ARHGDIA CBL S100A9 HSP90AA1 ZBTB18 KIF5A CDC42SE1 MKNK2 GAS7 FBXO30 RALGDS CHD6 YWHAQ SMC3 GFAP FTH1 SH3RF1 RPL22 NAV2 RANBP2 NSD3 ARID2 IFT140 SPTBN2 MYO6 ZNF839 STAMBP USP53 NUP54 VWF UBA52 STK32C KRT13 PIAS2 RANBP9 ABL2 BAIAP2 LAMA3 SP100 DUSP10 SYNJ2 GCN1 MYH9 TOX4 ZNF142 TLK1 PNLIP CSN2 WAS HDAC4 RGL1 SP1 MT-ATP8 MYNN KRT15 ARHGAP33 SH2D4A TNFAIP3 FAM13B ITSN2 OBI1 DUSP1 ANXA7 CLTC ANKRD17 BAD KTN1 PAK4 KDM2A FLNC NUP153 HERPUD1 FHOD1 TERF1 PTPN23 PROM1 YWHAH PTPN3 HIVEP1 ZNF600 HSPD1 HELZ ING5 UBC KIF3A ARHGEF4 HDLBP TOM1L2 YWHAZ DAB2 ATXN1 SNRNP200 NUP98 NAV3 NAV1 BAG3 CGNL1 DYRK1B FHL3 TPM4 DES PRKDC COG5 BTK LRPAP1 ANK3 COPS5 TAF1 HIPK2 PPP1R13B FOS MEF2C NFYB MYO9A PLEKHA5 EP300 CDC42EP1 BLOC1S6 MUC12 PAK3 KIF26A PLEC RAPGEF1 RBM4B POM121 TBC1D3 MT-CO1 RBBP6 CHAF1A TNK2 CPAP ARHGAP31 ZNF175 MYH10 POGZ ACTN4 KHDRBS1 PSMD1 CDC42EP3 YWHAE KRT17 SORBS1 CSE1L ARHGEF11 N4BP2 SHANK1 EXOSC9 RAP1GDS1 KRT8 GAREM1 TLE5 MCM3AP DIAPH2 PDCD6IP AKAP13 NUP42 VRK2 DUSP16 PRKAR1A MBD5 HNRNPK PAK5 DCTN2 WWTR1 MYH11 LAMB1 KPNA6 MOB4 SYNE1 GOLGA2 ATF7IP ARHGAP17 RGL2 CDC42BPA RNF4 PARD6B PSMD4 GTF2A1 ZDHHC17
